Paper: PMC5443788
Gene lists read by software from the paper's tables and supplementary files (Rummagene). Names were converted to human gene symbols, whatever the organism studied; row order is not kept.

Column: 41598_2017_Article_2391.nxml--Trait
Caption: inflammatory challenge on a new set of samples collected during the same experiment (Table **3**)  Analysis of variance (linear mixed model) of the effect of diet (Positive Energy Balance: PEB vs Negative Energy Balance: NEB) and of the inflammatory challenge (after vs before) on RT-qPCR data measured in a different set of samples. Variation between two conditions (B compared to A) was calculated as a relative difference in lsmeans: (lsmeansB-lsmeansA)/lsmeansA. NEB ewes (n = 12) were compared to PEB ewes (n = 12). Gene expression after the inflammatory challenge (n = 24) was compared to gene expression before the inflammatory challenge (n = 24). Significant effects were highlighted by stars: ∙P < 0.1, *P < 0.05, **P < 0.01 and ***P < 0.001lsmeansPEBBDH1CPT1ACYP51AFADS1FDFT1HMGCS1MVDPDK4SQLE
Genes (8): BDH1, CPT1A, FADS1, FDFT1, HMGCS1, MVD, PDK4, SQLE
